Paper: PMC11986453
Gene lists read by software from the paper's tables and supplementary files (Rummagene). Names were converted to human gene symbols, whatever the organism studied; row order is not kept.

Column: 24123Supplementary_Table_1.docx-0-Genes
Genes (10): EIF4EBP1, GAPDH, HADHA, IRS1, MDM2, PIK3CB, PIK3R1, PPP2CA, RALB, RAP2B

Column: 24123Supplementary_Table_2.docx-0-Transcription_factors
Genes (21): BRCA1, ELF4, ELL, EP300, ESR1, ETS1, ETS2, FOSL2, FUS, JUND, MLLT10, MLLT3, MYCN, NFATC2, NPM1, SKI, SP1, TFAP4, TP53, TP73, ZBTB2
